Paper: PMC9032852
Source: Rummagene, which extracts columns of genes from supplementary tables. Genes are given as human symbols even where the study used another organism, and not in the table's order.

Column: pharmaceuticals-15-00405.nxml--Variables
Caption: These intergroup differences remained significant after applying FDR p correction (at p = 0.0484). **Table 5**  Differences in lipopolysaccharide and phytohaemagglutinin-induced changes in various cytokines/growth factors between patients with clinical depression and healthy controls (HC)IL-1RAIL-5CXCL8IL-9IL-10IL-12IL-15IL-17FGFG-CSFGM-CSFIFN-γCXCL10CCL3CCL5TNF-αVEGF
Genes (10): CCL3, CCL5, CXCL10, CXCL8, IL10, IL15, IL17A, IL5, IL9, VEGFA
